Gene lists read by software from the paper's tables and supplementary files (Rummagene). Names were converted to human gene symbols, whatever the organism studied; row order is not kept.

Genes (23): PUM2 PABPC1 DOCK1 HNRNPK DIDO1 WASL ACSL5 NCK2 PPIA KRT8 ADH5 CNOT9 PUM1 POP1 COG8 ITPR3 RPF1 BCAP31 ABCF3 RCN1 TPD52L2 SUMO2 SET
Column: 41467_2024_53493_MOESM1_ESM.pdf-2-Unnamed_0

Paper: PMC11494105
